Source: Rummagene, which extracts columns of genes from supplementary tables. Genes are given as human symbols even where the study used another organism, and not in the table's order.

Genes (5): AKR1B1, MAPK14, NFAT5, SLC5A3, SLC6A12
Column: fneur-09-00846.nxml--Unnamed_0
Caption: cytokines or added NaCl showed induction of osmolyte pathway mRNA levels (Table 2). For SLC5A**3**  Messenger RNA levels in cultured normal human myotubes treated with cytokines or added NaCl for up to 3 daysSLC5A3SLC6A12AKR1B1NFAT5MAPK14

Paper: PMC6193116
